Paper: PMC10010831 (part 1 of 2)
Gene lists read by software from the paper's tables and supplementary files (Rummagene). Names were converted to human gene symbols, whatever the organism studied; row order is not kept.

Column: mmc17.xlsx-Table_S16-Unnamed_1; mmc16.xlsx-Table_S15-Unnamed_3
Caption: 3 were causal protective proteins for COVID-19 infection. All MR analyses results are in **Table S16**  Table S16. TwoSampleMR analyses of 616 proteins in cis and trans PQTL, related to Figure 5
Genes (296): POFUT3 CDSN DAG1 ITSN1 HHIP VCAN NEFL TNFRSF8 PIP FATE1 PCDH9 NMU UTS2B ATL1 AIF1 CTSE RHOG P4HA1 ARL9 FABP6 LRIG3 PLA2R1 NCAN CALY MNX1 SOD3 UPP1 MDGA1 FCRL3 GIP CFC1 RAD1 UBTD2 NPTN TRAT1 EPHA4 GBP2 ISCU THSD1 MFAP4 EMID1 NELL2 PRND QPCTL PSD2 CDON S100A16 SGK3 ECM1 WFDC3 PTH1R ADAM12 DSC2 KIF22 VWC2 TBCA PLK1 CNTN1 MMP19 BST1 ATP6V0A1 QSOX2 LSAMP ASPG UBXN4 TLL1 NAGPA SLIT2 VEGFA ASB9 CRTAM PPP1R2 G3BP2 PRG3 S100A6 USB1 LGMN MAT2B PNPO TFF1 CD226 RGMB DTX3L NUDC IGF1 TIMP1 PABPC3 NPPA EMC1 MYSM1 EFNB2 SYT2 CLN5 INSL6 GPI UBE2I ERBB3 ROBO2 RFXAP JAG1 DPY30 ACE CD5 MRAP PTPRJ MICA ITIH3 IBSP CHL1 GOLM1 TCEA2 SHC4 FGF22 COLEC12 EFHD1 PLOD3 TMEM9 NUCB1 C2 LDHA TAF15 MOG NCAM2 EPHA7 PCNP SPEF1 DHX58 TNFRSF18 MXRA8 CPXM1 NANP ING4 LYPD3 STAT1 FAM3B DPEP1 MATN4 FMOD ST8SIA6 MIP STAB2 CBLN1 IAPP HYCC1 TERF1 RBBP4 NAAA IGSF3 HGF OAS1 ROBO1 ASF1A RPRD1B INSR FABP2 NXPH1 S100A14 ADPGK CILP2 CHAD DHFR DLD CANT1 NDST1 OMG GBP1 AGER IL27RA SERPINA5 BTC CD248 BOC NPTXR DHX8 NODAL MATN2 FAM3D IGFALS ESAM HTRA2 GFER SSRP1 LBP NRG4 VNN2 AIF1L CD68 ISLR2 KITLG GPC5 CREG1 OTUB2 NCAM1 ADGRE2 ALCAM KAT2B FGF23 HPSE BCAT2 TPP1 DCXR NEO1 ACLY CDKN3 MIA PABPC4 AP2A2 KLK4 SRSF7 IFNA1 GNS S100A4 CXCL14 CKAP4 TRA2B AMBP GRN ILF3 CLEC11A DAPP1 OIT3 GGPS1 ASPN ANXA11 FUT2 DLG3 NTM PENK SOCS7 KYNU SCARF1 LEMD1 DLL4 DCX NMI ENPP5 DLL3 CD109 TYRO3 PTPN2 HPRT1 P2RX6 COMP SLIT3 EDF1 CHD7 GLRX2 DECR1 IFIT3 DLX3 VASP FSTL1 CSF2RA MECP2 SBSN BTNL8 ATL2 LY75 PTPRS NAGK RRBP1 ELK3 CILP MUC16 EDIL3 TRIL CD93 LYVE1 MDGA2 ERBB2 RNF13 SRSF6 TNFSF10 NPTX1 PAX4 PSME1 NLGN1 FLRT2 TMX3 LIF ERAP1 FCGR1A PTPRD APTX EDDM3B COL4A3 LST1 GRID2 ACP5 PPA1 THBS3 VWA2 RBM46 CISD2 ZPLD1 TNFRSF21

Column: mmc18.xlsx-Table_S17-Unnamed_2
Caption: S16. Among the 15 proteins with cis-only pQTL near COVID-19 loci (instrument SNPs in **Table S17**)  Table S17. Instrument SNPs used for TwoSampleMR analyses of 15 proteins in cis PQTL, related to Figure 5
Genes (14): FTL PCNP PTPRS FUT3 OAS1 CLEC3B HSD17B14 CA11 CLEC11A BCAT2 ADAMTS13 SEMA6B ADAMTSL2 NUCB1

Column: mmc20.xlsx-Table_S19-Unnamed_1
Caption: for pQTL of BCAT2 (top) and for GWAS of COVID-19 infection (bottom). See also **Table S19**  Table S19. Coloc.abf results of 8 proteins with COVID-19 GWAS from HGI, related to Figure 5
Genes (7): BCAT2 GOLM1 EPHA4 ACE NUCB1 PLA2R1 INSR

Column: mmc20.xlsx-Table_S19-Unnamed_2
Caption: for pQTL of BCAT2 (top) and for GWAS of COVID-19 infection (bottom). See also **Table S19**  Table S19. Coloc.abf results of 8 proteins with COVID-19 GWAS from HGI, related to Figure 5
Genes (8): FUT3 ACE EPHA4 BCAT2 NUCB1 GOLM1 INSR PLA2R1

Column: mmc10.xlsx-Table_S9-Unnamed_3
Caption: the discovery cohort. We obtained one model containing 22 proteins (including CSF-1, ANGL4, IL-6; **Table S9**)  Table S9. Proteins selected from Lasso regression for Ventilation, Death and 64 significant proteins consistent across 3 outcomes, related to Figure 3
Genes (86): CDC42BPB UPP1 HOPX KRT1 H2BC21 H2AZ1 CCL22 MYL7 CD4 H2BC26 KRT7 RBBP5 CMA1 SMIM9 STC1 DNASE1L2 VIM PGLYRP2 MMP17 VWA2 DCN SFN ALOX15B CARD19 MFRP CLSTN1 SERPINB13 GGPS1 APOA1 NXPH1 MZF1 BMP10 GDF9 DLX3 HDGFL2 FCGR1A CLSTN3 CCL27 SULT1B1 TGFB1 NBL1 ADAMDEC1 GFRA3 GNS GABARAP LST1 CXCL14 IFNA8 NEFL IGFBP4 SLITRK3 BSG ANAPC10 MED1 SOD2 TMX3 GABARAPL1 IL1RN ANGPT4 CSF1 H3C1 PFDN2 SOD1 PLA2G2A CAPG HLA-G CTSG AGRN CELF2 ADAMTS1 IL6 APLP1 HMOX2 IL33R CLEC7A PRKCZ NCAM2 NDUFV2 PLXNA4 SLC26A7 TMEM87B IGDCC4 KLK7 RBM39 NAGPA ANGPTL4

Column: mmc6.xlsx-Table_S5-Unnamed_2; mmc5.xlsx-Table_S4-Unnamed_2
Caption: results used for plotting this figure can be found in Tables S3, S4, and **S5**  Table S5. Summary of differential abundance analyses of 4301 aptamers for Death, related to Figure 2
Genes (2158): IL24 ARL9 LGI3 ARF5 CAPSL CD7 PRSS3 TEAD4 NPTXR TCF4 UBL4A HHIP MMP16 BLK PNMT CD63 IL36R PAK4 ERN1 CSNK2B PCSK9 COL11A2 XRCC1 APEX1 CAMK2A CXCL10 SCIMP RUFY1 RNF24 CCNB2 PCSK1 AGER TREX2 CELA3B PSME1 CLIC4 C2 FGFR4 C5 PNP SKP1 SAT1 SOAT1 SPDEF RRBP1 SBSN FOLR2 BRD1 SURF1 CUTC STK16 CRP ALDH2 SPTAN1 ERBB4 MMP12 U2AF2 GNS ETHE1 FCRL5 EDC4 TRABD TMUB2 SULT1C2 CD37 DCUN1D2 LCK CD1D PDE6D GRHPR ERBB3 CRHBP LRRC3 RBM3 VASP ADM2 GLYAT NPTN PBRM1 MYNN SAP30 PSG2 CHRD WFDC8 ITM2A IRF1 C1QBP TFF3 CELF2 TES TANK DRG1 ATG4B MYOM3 NLGN2 PRG4 ENDOU RBBP6 IL17F STX10 SULF2 KPNB1 NEGR1 CPN2 DPEP1 POTEG PPCS GRB7 CAMK2B SERPINF1 TAF15 RUNX3 KLRF1 CALB2 MADCAM1 SFXN5 ANGPTL8 KLHL7 CD81 NUTF2 SYT17 NOP16 DPP7 MMP8 AIP KIN DDX25 REG4 SIAE FGFR3 SRC LYG2 GPX2 AIF1 HMOX2 ADH5 RGS19 LAT2 PLAAT3 DEPP1 PDGFRA NAGPA GGA1 CER1 SPINT2 PPID HNF4A SMAD4 CD300LB COQ8B PDE4A SPON2 GSTA4 WWP1 FGF17 GBP1 ATG7 HDAC2 MSMB SEC13 GALK1 MRC2 FGF6 TLN2 MXRA7 SMNDC1 CLMP APMAP GLTP NR1D1 NT5M MTFR1 EDAR BLNK FST TCTN2 MATK WWC1 SRXN1 STAR LST1 ADPGK FERMT3 PSG3 CDKN3 NR1H4 TLR2 JAM3 RPS6KA3 UCK2 HHLA2 RAB18 BDNF VAMP3 CUZD1 NCF2 ADA2 DNM2 CRNN LIPK ZNF23 MIA DCXR G3BP2 TGM1 PPP1R3A TNFRSF12A CFC1 IL13 WIF1 ERBB2 RNF34 SUMO3 DDIT3 UBE2I TCL1B EPHA4 PDCD1LG2 IL15 IGF1 ATOX1 IDH3G FCRLB MMP17 EIF1B PF4 NLRP4 RFESD SAP18 IFNA6 VAMP2 CSN2 ESRP1 GCH1 GLRX5 ASB9 TBPL1 PDE9A MMEL1 PLA2G2A DAPP1 INSR POTEM MDGA1 AMH PSME2 BCL6 IL9 ROBO1 UBE2K CUL1 SPSB1 MRAP2 ROS1 SRP19 KLRG2 TSLP C1QL2 EQTN EMID1 HMGA1 SERPINE1 SRSF7 PENK DLL4 HSD17B10 RBL1 ADAM7 BAD PLEK KAT2B TXLNA PAIP1 RYK ARF4 AHSA1 RAB1B CSMD1 STUB1 IQCF1 CEMIP2 ADK CLCA4 CD68 BAGE3 CCM2 PSORS1C2 ROR1 DHX8 MAGI2 LNX1 XG POFUT3 GKN2 CILP2 SYF2 DIRAS3 CAMK1 CDON ECH1 KIF1C OSM SOD1 GOT1 GSTK1 ERMAP GPX5 CTRC PDILT IL22RA2 CDC42BPB HMOX1 WNT11 CD177 RGS3 FURIN ACE2 STX2 GCSH TRA2B PTK7 RORC FMOD TIMD4 TPRKB FUT9 GGA3 DOT1L UBE2T FAIM THSD1 KLRC4 SETD2 RBM17 EDF1 IL17D PGP GOSR1 THTPA MFRP CTSE C1QC YIPF6 COG8 FOXO3 ZNF34 VWC2L FGR PAK6 RNF13 OTUB2 SAXO6 SPTLC2 STAT6 ITPKA NDRG4 FABP2 QKI S100A14 EIF3G PROK1 TSR3 CD5 SDSL ACAT1 GMDS NMU FREM2 MMP2 RPIA DOK1 SYK PFDN5 DGKB PYY MSRB2 HSPB6 GMPR ITPKC CELA1 UBE2C TSSK1B NCK2 SRP14 NAIF1 CLINT1 MTMR6 KDSR PALM PRRG4 MOCS3 PI15 ZP4 PTS RASA1 COPE PTPN6 ITCH CCL23 NRBP1 CPB2 DUS4L LYZL2 DKK3 AGR2 CD80 CHIA GOLM2 CD59 GRN DOCK9 PANK3 NDST1 CFHR3 PSD G3BP1 LRFN2 THYN1 LRRC4C NXPH3 PAPPA TIMP4 NGRN PPIC SEZ6L GFRA1 LRIT2 CDSN ARF3 CCL1 ECI2 CD79B AZGP1 FSTL1 NPFF CCL15 PYDC1 EIF5AL1 UTS2B NIT2 SOS1 IGF2 ARL6IP5 WNK3 STX3 S100A13 APTX SOCS3 EHBP1 CAV3 ASPG P3H1 USH1C C14orf180 VAT1 ELK3 SNRPD2 LEMD1 PLCG1 GLRX3 CDHR3 SNRPA JAK2 IL17B TGIF2 IL36B FEV OSTM1 CHKB ADH1A DPY30 SMAD1 BCAT2 THOC1 WBP2 RHOB CLIC2 TBX5 PSIP1 GPNMB LRP12 AIF1L DAO MCF2L GATD3 EPHB3 CD5L MIOX USB1 SPG21 PXYLP1 SIRT2 PTN CPXM1 PPIL1 INSL4 VAV3 NR5A2 DAPK2 CD8B ISG15 ZNF10 THBS3 MAZ TNS2 TOX3 NEFL MARK3 JAM2 TTC17 PAX4 FOXM1 FAAH2 EHD4 TBP PRKCA HMGB2 TIMM21 FGF22 TNFSF18 DEFB103B RFNG PELO CD93 CALR SNX8 TEX29 OSTN SOX2 CRCP SSPN FCRL3 NMRK1 CABP7 ELL ESAM RND1 CXCL17 FCGR1A IRAK4 SPIN1 SUGT1 MYCBP IQCF3 PDCD5 EEF1D TBK1 COX5B SDF2 LIF OPRPN RAF1 SLPI LZIC OXSM POLH IRAG1 RBM22 CEBPB OBP2A DCK ASIP OSMR DPP10 CBARP CDK16 TNNT3 PGM2 TENM3 GHDC PMM1 ACADS SFRP2 NR1H2 RFK RPP30 IRF6 FUT2 ASPA ATG3 CPT1B NUDT9 APLN SLMAP SNX17 UBE2S DNPH1 TLR1 EEA1 PSG11 XRCC4 NPL MNX1 SUFU VSIG2 BLOC1S5 OBP2B CD248 TFPI CHST4 LAD1 SCN2B CD244 IDUA P4HA2 TFF1 NMB NNMT NEFH DIDO1 SGTB DLD BMPER OTC TSSK2 CBX3 MMP3 CSMD2 PXDNL MILR1 SPARC GALE ARF6 FOLR1 CRK WNT3A ECEL1 EDA2R ASCC1 AIFM1 MBL2 CSF1 PLA1A RAG1 SCMH1 ALCAM THBS4 ACLY MID2 NCKAP1 ZHX1 FKBP7 C1QL1 SAT2 ENPP6 WFDC1 MFAP4 ARL2 GAS7 ATXN3 DLX3 CSDC2 CSRP2 BST2 BET1L ROR2 PEF1 ENTPD1 UCHL1 MRAP ITIH3 KLC1 BTLA SUSD1 GRID2 DCAF5 GP6 TYRO3 OLR1 ADH7 SYN3 RET AP4M1 OMG PDRG1 TMOD2 C6 STMN2 RAB21 HNF1A JPT1 COCH NIPAL4 NRG4 HIBCH SYNE2 CCL28 LEAP2 FBXL5 HMGA2 GIP PDZD7 IRF4 LRRN1 NRG2 OAS1 MEPE PRLH MRE11 TWF1 ACOT8 GRID1 NANP LYG1 S100A16 HRG MSRB3 IGFBP4 PIAS3 LDLR TPT1 DTX3L RAB1A PTGES2 HAO1 CD3E UFC1 CNGA2 DEFA5 RAB6B DERL1 PDIA6 TRAF4 RAP2A ERO1A CFHR4 STAB2 CSK MCL1 LCN1 CAB39 MYSM1 CD48 DPEP2 GDF7 WSCD2 ARSK ATF6 CHD7 FGF19 A1CF CPLX1 TRAT1 INSL6 ATF6B LAT HPRT1 HAVCR1 PDE1A MDM4 CXCL5 MANF C1QTNF5 APLP2 IFNA8 PLD5 STK17B BOLA1 FER CBS NR4A1 BRDT STC2 RERG SCO1 MOG MBD4 HMGB1 PLOD2 RGS5 HINT1 GSTZ1 ASPN FUT8 VASN SOCS7 LIPN MFNG GORAB S100Z SUMF2 LECT2 MSRA IDO1 NXF1 NFASC BTNL8 DAPK1 SUPT20H GNAI1 NID2 TRIO P2RX6 PTPRD NEK7 JPH1 BECN1 PDE5A PSG6 B3GALT4 PGM1 CNTF SKIL IMPA1 AGAP3 ISL1 CAMK2D SMR3A TBX22 CELA2A ING1 DDX6 MYOC IRF2 CENPW RAN CCL14 SNPH UBXN4 SOD3 NIP7 BTK DCUN1D3 TNMD EEF1B2 IDI2 UGDH SERF2 SERF1A FSTL5 GREM2 NACA NAB2 DGCR6 SNX5 OVCA2 NAGS CD2 TMED2 DVL2 EPHA5 IL18 SF3B4 CSRP3 GSTT1 ARHGEF7 CHST3 CKAP4 CCL7 GDF15 PTH1R IDE PTK2 NRG3 PIP ELF5 EGFL6 KLRC3 SLC30A3 ENAH ATL2 ARRB1 CD83 CXCL13 PDK2 MECP2 ATAD1 FGF18 AGR3 NRIP3 SNAI2 BGN TRIL HSPA13 ZNF18 MRPL58 ZPBP RBM24 CD209 HNRNPF GAS1 TMOD1 NELL2 PIGR METAP1 NECTIN4 IRAG2 IFIT3 TWSG1 SATB1 GBP6 TNFAIP3 EHMT2 VWC2 VNN2 UBE3A TNFRSF14 DLL3 BRF1 IL26 LSM1 MTHFS HLA-G SLTM INSL5 TMED4 POLI RAMP1 RAB5A PRDM4 NAT14 UNC5C RAB3C MMP9 KCNF1 PPM1D NTMT1 CSAG1 LBP HEPACAM ENPP2 TSN RMDN3 MUSK SCN4B EBI3 IL36G AREG KCTD5 PSMD5 FADD CD69 EWSR1 QPCTL CHMP3 TPST2 PHEX PRND EDA MAX ELL2 CCPG1 MFAP2 EMC8 GPC2 OAF VAMP4 NXT1 CNDP1 DSC3 ACBD6 ARL1 UBE2M SYT2 PATE4 FCRL6 S100P GPCPD1 NDC80 SMOC2 EGLN1 LIMA1 HOGA1 DDAH1 RAD1 FOLR3 HCAR2 SPHK2 PSAP BTG2 CCDC80 CARD9 TCEA2 CDCP1 EFHD1 TCP11 DDX46 GCDH GSTT2 CASQ2 UFM1 ACADL VDR ART4 ALDOB SYT7 NPTX1 CANT1 COXFA4L3 GCKR CCT5 SELENOH CSF3R GSTM4 ST6GAL1 STX4 LAMP1 CCN2 ICAM4 SHBG NANOG HTRA1 TNFAIP6 PDGFD PNKP IFNA1 ISM1 CEL PABPN1 BMX EDDM3B ERP27 NPTX2 LCAT MUC16 NENF EIF3J WBP1L PAWR LDOC1 MICU2 BAG1 CARTPT LRP8 COMMD7 TFR2 PYGL ITM2B ZWINT BCAP29 PCLAF JAG1 CISD2 PUF60 IGFALS CD9 PA2G4 HGS FIBP RND3 ZHX3 GPX7 LOC102724197 TLR5 BLMH ST3GAL5 GMFB CHFR LRIG3 ZFP91 HDGF SLC14A1 RNPC3 DIABLO EPHB1 BACH2 GFAP GRAP PRKACA PSG4 AGTPBP1 HPSE PLCG2 GDF5 DLG3 FETUB NMT1 HBZ MMGT1 RBM23 CDKN2B HDHD2 TMX3 TIMM50 PURB CRIPT SPINT1 ASAH2 RSPO4 IER3 ARF1 BAG4 TNFSF10 CNN2 SIGIRR SFTA2 CALY UXS1 ERAP1 POLR3F CHGB PMS2 AFP CLIC1 TIGAR PABPC3 OLFM2 PTPRU LGMN PCBP1 LY75 MCCD1 NUDT16L1 RAC1 PFDN1 POMC COL4A3 JPH4 FCRL1 PQBP1 HERC4 ZAP70 ETS2 PDE4D SAA2 RAB26 ACAD8 BCCIP PKN1 S100A2 KCNE3 EPHA7 KLRB1 RBBP9 GPI SGTA HCK BAG2 MEMO1 AP1S2 FRS2 RHOG ALDH5A1 SLAMF8 PURA ARL3 ARMC5 RELL1 CUL3 INSRR ARHGAP45 OMD GRB10 DNAI1 CST8 ASAP2 PDE3A PHGDH SIRT5 HINT2 FTMT ARL5B CGB2 CBX7 MICA ENOX2 ETNK1 ECM1 CTCF RAB7B CHI3L1 CCL13 STX8 DCTN6 NPS LRIG1 ERO1B ELMO1 NOVA1 LYPD1 RRAS ING4 HRK DYRK3 ARL11 MGAT1 PDCD6 MANEA NATD1 PSG7 CD300LF TCEA1 ETFA SMPD1 HTRA2 SMAD2 SVIP GFRAL IL27RA MARCKSL1 CCT8 PLK1 VWA1 RFXAP WFDC2 RBM46 PRR16 NEURL1 CRLF1 PPP1R2 FCAR STK24 CAPG PSG1 SMYD2 LRFN5 CETN3 VAV1 CENPV KMT2C XDH FGF4 CCL2 PTGR2 HECW1 UCHL5 ANXA9 SPOP HERC5 NCALD ADH1B SUSD3 DKK1 FANCF AGGF1 RAB3B IAPP UBTD2 MZF1 ORC6 PTPRS BCAR3 FCN2 STOM CHP1 RGS7 MCEE CSDE1 RXFP1 CPVL NAAA MMAB EHF ADGRF1 LYPD3 PPIB IBSP HERC1 PELI2 SSRP1 HEMK2 ATP5PO LYVE1 CALCB L1CAM MYO6 S100A4 FXR1 BST1 ULK3 FKBP3 FABP1 TNFRSF19 KERA S100A3 AQP4 PTK2B TNF GBP2 ATAD2 NUDT3 CBR1 FNDC4 DUS3L LSM4 CPLX2 MGP CREG1 ARL6 MFN1 CD44 TNFRSF13B KLRC1 CHST1 RLBP1 PSMG3 LCTL CCN1 TSSC4 KIF22 BCAM SULT2B1 EXTL2 POLR2J NISCH NLGN3 CNTN2 COMP DCP1A RAB14 NCK1 DDX23 RPRD1B MICU3 NOTUM TMOD3 VWA2 HK1 MANBA TIMP1 CRADD HYAL1 MATN4 SCG3 CBX1 JMJD6 TRIB2 RTP4 MAPK14 RGMB SERPINB4 ACTN2 SFTPB SPART DYNLL1 MYC EYS PPM1L UFD1 SMOC1 LRFN1 ADPRH MTAP RCN3 PCDH9 PTPRH G6PD RAC2 SAR1A PSME3 MVK NETO2 LRP1B PDPK1 CNOT9 CHST6 ENPP7 ABL2 PTGR3 CAND1 EPDR1 NCAN ACP7 HCN1 NAP1L4 ATL1 UCN3 RIGI TLR3 ATP4B MATN2 MAP2K1 CTBP1 DNER GRK2 CASQ1 NET1 FGL2 ADGRB3 CCN6 CUL9 HSF1 GMFG PIR DHX9 ILF2 CD86 ARSB BPTF PBK EGF TPSB2 LGR5 NHEJ1 RPE PEX5 NMI BRAT1 C1D NUCB1 CD55 OCRL GDF11 CFHR2 FANK1 SMTN RTF1 TRIM3 GGPS1 SATB2 UPP1 ASGR2 GNMT EFEMP1 SV2A VEGFD DAG1 ACSF2 CD226 AP2A2 HLA-DRB3 OLFM3 EDIL3 SCARF2 RAB31 STAU1 NPR2 GDNF IFNLR1 IDS STAB1 SELENOM CAV2 MAP3K3 BOLA3 MYB FAM107A OLFM1 DEFB4A MYL6B NEO1 ACBD7 CTRB2 S100A11 RNF8 DUS2 NLRP1 TBCE STAU2 PSD2 IL6R IGLL1 LTBP4 ADAM12 TXNIP C1RL TPP1 NTM BPNT1 GLP1R LRP2 CYGB SECTM1 C9 GTF2I ADAMTS5 EMC1 BCL2 DLK1 FJX1 PIN1 GNAI3 CD27 VAPA KIFBP IGBP1 BUB1 FAF2 DLX4 PTH2 PRG3 MAPK3 APOL3 IGFBP6 GPC5 TNFRSF8 ACP5 VPS29 GOLM1 PARVA LDHA ADH4 SMC3 VSIR FABP6 TLR4 FGF20 MFAP5 UBD HSPA9 CD109 SPOCK3 MPP7 IL17C GLCE DDOST NCAM1 QDPR GP5 RHPN2 HBD RGS18 DDIT4 RHOC EDDM3A ANK2 ASIC4 SPINK5 DHRS9 NTNG1 HIPK3 GNPNAT1 PFDN2 GMPR2 ABL1 EVPL UCMA ACYP2 PLA2R1 ITSN1 RGS8 SGF29 TERF1 SPINK1 IL32 OPCML SIRPA NSF LGALS13 CTRL SYT5 GDF10 NAGK NDE1 PIAS4 CDC37 CCL25 CDHR1 PKP2 BPI STAP1 S100A12 PPIE TRADD RGS4 MAGOHB LARGE1 SHC2 FYN RALA HGD SNX3 RBM19 PRDM1 CCNA1 DCUN1D5 PLOD3 NSDHL RELB FBXO3 ANAPC10 GPC6 SUOX CKAP2 DOC2B LRTM1 CXCL14 CBX5 VBP1 RFFL IGFBP5 NPDC1 WFDC5 SYT11 CCL19 MPDZ GAA BTC TCEAL1 IRF9 PTPRJ IGFBP1 RAB13 FGF10 TEC MLF1 CLN5 NPLOC4 EVL CDYL2 SLIT1 GPD1L NUDC CLIC5 GLRX2 INSL3 NDRG1 TPMT PIANP UST PTP4A3 TENM4 TUFT1 PAK3 RORB CD3G MPZL1 WFDC6 GREM1 CNTD1 ACADM AMD1 ERCC4 IL36A ARL4D ESRRA FSTL4 COL4A5 IL22 STX1B ISOC1 MAFG AURKB YBX1 SPARCL1 LIN7B GNPTG SFRP4 FIS1 SENP7 BATF USO1 BMP10 AP1G2 CLSTN2 OSTF1 LRRK2 CNOT1 MYOM2 TBL2 SRSF6 TNFSF12 NLGN1 TPPP2 PDXK SBDS TRAPPC4 CNPY4 VAMP7 NEDD9 ANXA13 FGF3 GPC4 WNT7A TGM4 GCNT4 HK3 DCLK3 REG3G MGAT2 HMGN1 DUT SLC30A5 SIRPG RAC3 GEM EPHA3 WFDC3 STX12 KIF23 FKBP6 GP1BA AGO3 ISCU STAT3 TTC1 GSTA3 LRPAP1 MMP20 CCL27 RBBP4 RMI1 PECR GPN1 MTMR1 SVEP1 PLD3 TIMELESS SHC4 PNOC GSKIP CLCNKB GAN ZNF592 HMGB3 RNF41 TF CILP COX5A TPST1 MEOX2 SGK3 TRAF1 NMS CUBN PTGFRN HGFAC DECR1 MREG MBD1 TPK1 KITLG DHFR IL6 BAG5 CRIP2 RRM1 DPP4 WWOX ATP5PF RBFOX2 CRTAM AGAP2 ST8SIA6 CETN2 RPN1 OMP PRPS2 STMN4 PECAM1 NCOA2 STMN3 ADRM1 NCR3 BDH2 SULT1B1 KIF3A NRSN1 CNTN1 PPT1 RARRES2 RS1 DRGX COLEC12 UBE2B IL3 RGMA LOXL3 TYK2 PLS3 SUN3 BOC LDLRAP1 MTCP1 SLIT3 TNFSF13B TNFRSF11B DTX1 ERAP2 TINF2 EGFR LRTM2 BLVRB NAB1 EFS MUL1 EIF4H IL11 CD1A UNC5A DLG4 PSMD4 COX6C NBR1 PXDN RAB17 TNFRSF18 PNPO MMP7 TACO1 HGF CHL1 MATN3 UNC5B IVD FOXL2 PTX3 LMOD1 ADH6 ACTN1 FSHB FOLH1 TRH SPEF1 NCAM2 MPZL2 MMP14 PTGS2 MFGE8 FOXJ2 SOST NDRG3 RHOD NXT2 GGH TTC9B LCN8 TIAL1 NELL1 DLG2 PGLYRP2 ROCK2 MYCT1 LRP10 LRP4 PIN4 PTGR1 IFIT2 TTL TAF10 CTLA4 DMBT1 JUN CSF2RB TEAD3 STX18 CDY1 PKDCC BPHL SSU72 PHF3 PABPC4 LY9 ELAVL1 LRIT3 MTHFSD RNF43 PXDC1 BRD4 ENPP5 LAIR2 ZPBP2 NCF1 S100A7 PMVK MMP13 TAPBP NR1D2 ERH OSCAR FGF9 ACE PEA15 MDGA2 BPIFA1 VAPB RIC3 FAHD1 LAIR1 ASF1A TNFRSF21 CHAD FGF23 GRB14 DSC2 ITM2C SYT9 TCL1A TPSG1 NUP98 NT5C ISLR2 ALK ROBO4 P4HA1 PAK5 ASGR1 ARL8B PTK6 XPNPEP1 RAB2B PVRIG IGSF3 GSTM3 NAA10 NADK ANXA11 VEGFA SELENOS ARL5A KISS1 TARBP2 BMP15 CBLN4 FCAMR LY86 TMCC3 GULP1 FKBP2 CISD1 CBLN1 HEBP1 DTD2 GMEB2 CSF2RA RSPO3 QSOX2 VRK1 MXI1 PLAAT4 SUMO2 PRDX4 DCUN1D1 FCER2 FLII TIMP3 SYT4 JAG2 FLRT2 RRAS2 UBE2N VAMP1 SNRPD3 CMBL CNMD GATM FANCL NPPA GPR26 MSMP ARAF MYZAP PDCD4 RETN GPHA2 IL31 CD47 KCNIP3 SPRN CCL20 LDHC ADGRE2 TLE5 TGFB1 DLK2 PATE1 HABP4 TIAM1 MMP10 RBM39 ZPLD1 ITIH5 SUDS3 ADGRG2 PDE7A FUT5 WASF3 MED4 LSAMP SCARF1 ERCC1 WNT5A OIT3 BATF3 MUCL1 RAB32 IFNA7 PTPN2 SYT8 TFAM BRPF1 TLL1 FSTL3 FAM3D TIGIT EID3 TBXAS1 DECR2 GDF2 DCTD H1-10 LCMT1 SLC12A7 GFER RRAGC GCNT1 RAB4A FIG4 JTB DBNL GLIPR2 MSH2 FGL1 IGFL3 SLIT2 IGFBP7 STAT1 DEAF1 PDCL2 PPA1 MAT2B MMP19 CNPY3 CD70 RAB2A G0S2 BCL2L11 DSCAM VLDLR DHX58 PIM1 BACH1 PLVAP HSCB AS3MT DOK2 CINP CD320 IMPA2 CD46 PSG8 SERPINA5 CDC42BPA AMPD2 MTPAP IFNA5 CRKL CHST5 VPS4A ROBO2 CHEK1 PTPRR IL2 DENR PSG9 WDR5 CEBPA ZNF41 ASH2L PSMD9 BCL2A1 MCTS1 A2ML1 LRCH4 HNRNPM BID VSIG1 IGSF8 FAM3B ELK1 IGFBP3 JPH3 SRA1 BPNT2 VCAN UBE2F RGS10 SNTB1 GRIA4 GALP RDH16 NXPH1 LILRB1 BRAF BARD1 VPS4B COPS7B POMGNT2 MFAP1 CFTR PDIA5 TRIP10 SHC1 HK2 IL10 HEY1 S100A5 DHH CAMK1D CYTIP TBCB CERS5 NFU1 VPS25 SUMF1 CSNK1G2 RAMP3 TMEM9 VTI1A MYG1 SMAD3 KYAT3 MEF2C NODAL RELL2 TNFRSF17 CBL FATE1 CUL4B SCO2 SIT1 NMT2 MXRA8 SFRP1 AXIN2 IDI1 ASPH METTL1 RIPK2 BTNL3 VOPP1 PGK2 BNIP3 HDAC8 ASH1L SCAND1 CLK2 MAPK1 EFNB2 MYRF TENM2 CSPG4 CLCA2 MCM6 NR3C2 BAG3 PCDH8 ROBO3 TESC PCNP LAMA4 BDP1 ILF3 TMEM106B RAB5B SULT4A1 MRS2 ADGRG1 HAGH FCMR TBCA PYCR2 HNRNPD S100A6 PRPS1 SEMA3A KYNU KCNG4 RAB5C BHMT2 FOXC2 PCSK7 CCL17 PPME1 CIRBP NAMPT ETV5 ASTL

Column: mmc4.xlsx-Table_S3-Unnamed_2
Caption: significant differences were found using surrogate variables instead of plate as shown in Figure **S3**  Table S3. Summary of differential abundance analyses of 4301 aptamers for COVID-19, related to Figure 2
Genes (2157): FETUB ARL9 LSM1 PRLH ADH7 BET1L ERP27 CD93 CAMK2D SSPN ARF4 NXPH1 DEFB103B ARF3 NPTXR PLEK MSRA FCRL6 RNF41 GRK2 CCNA1 CUTC SELENOM ARAF LSM4 MTHFS TNFRSF12A RS1 MIOX DEPP1 ASPN SFTPB TPST2 NLRP1 FABP6 KIN ACADM SUPT20H MYB CCDC80 ADGRG2 THBS4 KERA ARL2 NDST1 P3H1 CER1 PECAM1 RAB3C IL36A BST2 ROR2 DDX25 CD70 ARRB1 NPFF PIP CNPY3 HDAC2 TMED2 CHGB GBP2 AXIN2 HMGB2 LCN1 VWA1 IL13 CPB2 LRIT2 RGS3 IL27RA SMAD2 CNGA2 MDM4 BLK OSM S100A7 RAB32 COL4A3 NDC80 LECT2 MEF2C PIAS3 CCL27 IL31 MED4 ZNF18 TMEM9 APTX GPX7 PDE9A MNX1 BTNL8 RPN1 GALP ASH1L RFXAP IL15 ALDH2 RND1 FERMT3 ETFA SULT2B1 THBS3 SYT7 FREM2 ARHGEF7 POLI SYNE2 DECR2 NACA PRKACA NXT1 NFU1 RGS4 KLRG2 MSRB3 EDF1 HCK TNF PBRM1 METAP1 DOT1L CLMP ELK1 NEGR1 STX8 DIABLO TFAM NR3C2 TNFRSF8 TIMP3 RALA TMOD1 NR4A1 PFDN5 CD80 IL6 BRD1 MPZL1 RSPO4 SOAT1 CRLF1 BTNL3 TEC THOC1 FKBP7 ELK3 TBXAS1 TNFSF10 RASA1 PLA2G2A BAG1 BTG2 TFR2 NADK MRE11 TPP1 PPA1 SNRPD3 OMG VSIG1 CBLN4 TENM4 KCNE3 CCL13 ISG15 THYN1 FAM3B CSNK2B JPT1 IL24 HMOX2 CCL20 CAV2 KIF1C ADA2 FIS1 CLN5 MARCKSL1 MADCAM1 FSTL1 MBD1 RAB7B STAB2 CERS5 PTPRR NDE1 CD55 NCAM2 GRID2 HMGB1 SERF2 HSPB6 SYF2 NCR3 FADD TTC9B BTK SSRP1 MMP20 PGK2 LDOC1 ERH STAU2 CSN2 SGK3 EIF3G AGR2 VAMP7 ETS2 GBP6 DSC2 PPCS DPP4 IGFBP1 VAV1 RPRD1B P4HA1 UCHL5 RPP30 RAMP3 C1RL MICU3 SPINK5 MFAP1 PPM1L PF4 AIF1L FLII CHD7 CASQ2 C1D ARL8B ENOX2 ACOT8 SCIMP IGFL3 S100A2 SCARF1 AMH TAF10 FUT9 DCTD SKIL CDCP1 ATF6 SPARCL1 TIAM1 STX4 PSMD9 PAPPA CPLX2 RBFOX2 ACP7 CD68 GNMT SLC14A1 PSIP1 TBCE GHDC SRC NR1D1 CD81 LYPD3 POLR3F UBXN4 NAP1L4 BLNK IDS MYCBP BCL2A1 TNFSF12 C5 FBXL5 EVPL ESRRA GSTA3 KITLG MATN2 PCLAF RAB14 OAF NID2 SAP18 LRP8 INSL4 UFM1 RPS6KA3 AREG GREM1 SPDEF ATP5PF APLP2 GPC2 MANBA POMC CHI3L1 SLC30A5 RAB18 CBS TMED4 IQCF1 PTPRH NIPAL4 CD7 LTBP4 PSORS1C2 RGS7 TIMP1 PSG2 SUMF1 RPE OLFM1 RAB2B EID3 EIF3J LIPN NANP PURB LST1 PLOD2 LDLRAP1 STAB1 IGLL1 AP1G2 FGL1 VCAN ILF2 ITM2B PTH1R ERMAP LIN7B BRD4 RGS19 FST BNIP3 PTK2B SCN4B ROCK2 MILR1 HCAR2 PABPN1 LAMP1 JAK2 CBR1 NEDD9 GBP1 FOXM1 ATAD2 ZNF34 CTBP1 CPN2 TTC1 LRP2 MMP9 UBE2I MDGA2 FAF2 PRPS1 EXTL2 ELMO1 FCAR FJX1 IGF2 SNRPD2 CD59 KIF22 SMR3A TUFT1 STK24 GFRAL XPNPEP1 PAK5 PTGR2 DPEP1 WDR5 TAF15 IGSF8 AS3MT TRADD VNN2 GPCPD1 RAB1A MMP10 HLA-DRB3 PLAAT3 UCN3 PGLYRP2 NAIF1 BAG5 ACLY CRTAM TRIO PNP AURKB SF3B4 FGF18 SULT4A1 IDO1 KLRF1 NCK1 LCN8 GLTP STX12 GDF15 GPX2 ANXA11 TCL1B TXLNA ERBB3 RBM46 THSD1 QPCTL PTX3 GDF11 NT5C UBE2T WFDC1 PAK4 MRS2 MRC2 IDI2 EHMT2 CD83 ISOC1 HGD CD3G ADAMTS5 HPRT1 PXDC1 KPNB1 UBD FOLR3 CAB39 S100A12 RIGI TNFRSF19 TEAD3 FNDC4 CHST6 FAHD1 MVK GMEB2 COLEC12 MAFG MGAT1 ORC6 MREG RAP2A CBX1 SNRPA HDAC8 NUDT3 CFHR2 CINP PRG4 IFNA8 COPE CHST3 CSPG4 UCHL1 VDR SNTB1 RBBP4 GCNT4 JMJD6 RBM17 POTEM STK16 AQP4 CST8 MANEA TLN2 GPD1L MLF1 MYC SPEF1 ACAD8 NAB1 TSR3 PTGES2 SCMH1 GLCE C1QC AMD1 STX18 DPEP2 MSMB SPSB1 PALM EEF1B2 SLIT2 CD86 UBE2C HMGN1 STAP1 CAMK2A LRP4 PLAAT4 ZNF592 SRSF6 RFK IFNA5 PENK QDPR AHSA1 BCAR3 HERC1 GORAB MBD4 ANXA13 DDX46 TBCB U2AF2 CCL2 CDK16 TCF4 UBE2B DECR1 IDE EYS PROK1 GGA3 SULT1C2 PDE6D RAB4A MEPE MATN4 CCN1 IL22RA2 TIMM21 TPT1 PGM1 FUT8 CELF2 CXCL14 UBE2N IBSP NETO2 GALE BMP10 RAF1 MAPK3 RHOD DHH OPRPN PANK3 TRAF4 SCN2B CIRBP GPC6 PDILT HSPA9 DDOST P2RX6 TCP11 YIPF6 ZNF41 MMP12 IL10 CD300LF BRF1 MYO6 TNFRSF17 HGFAC CPT1B CAND1 NRBP1 PDCD6 CD69 CD209 NUP98 G6PD BPNT2 UCK2 TWF1 BPI PTPN6 FGF19 ADK BECN1 NOVA1 CD47 GMFG TSSK1B NTM CBARP TESC GSKIP IRAK4 COL4A5 DSC3 CHIA PELI2 MFNG NCAN ACSF2 CEL RGS10 GSTM3 CALB2 ANAPC10 CALR PRSS3 DTX1 TPK1 ITM2C LRIG1 NR1D2 CFC1 GSTZ1 TIAL1 S100A11 GIP NOTUM CDYL2 NPS UXS1 CCL14 FGF10 FGR ZHX3 MFAP5 SAT1 DPP7 SIRPA CLCNKB GNPTG DIRAS3 PPP1R3A HECW1 UGDH LRRC3 TRIP10 STAR GFAP S100P BAGE3 LYZL2 NEK7 TCL1A KIF23 TIMM50 CBX7 TNFRSF14 POTEG NRG3 CD79B SOCS7 QSOX2 REG4 TLE5 NISCH SNX8 CD5L SERPINA5 MOG NMRK1 L1CAM ARL1 RBBP9 MEOX2 SYN3 JUN XDH ILF3 EGFR ROBO4 MYL6B ASGR2 GNS SDSL RPIA PXDN TRIM3 EDA VTI1A RAB13 RBM39 PSMD4 TNFAIP6 CHKB INSRR LNX1 PDK2 ERO1A GNAI3 PELO SLMAP CPLX1 RAB31 RNF24 TGM1 CAV3 APMAP VAMP4 FGF23 ARL11 SOCS3 APOL3 CLSTN2 GRB10 ROBO3 DYRK3 NNMT DHX8 UBE2F EHD4 RAB5A SYT17 CNTD1 MIA MPZL2 IL9 FXR1 TRAT1 MYSM1 PTPRS MEMO1 LRP10 UBE2K TCEA1 NAGPA PDCD4 COL11A2 SGF29 PTK7 BOLA3 NCOA2 DEFB4A BPNT1 PABPC4 TRAF1 PSG3 KCNG4 EMC1 FOLR2 CUL1 ASIC4 RETN RORC ZAP70 TFF1 ARHGAP45 ITIH3 SCO1 NSDHL MTFR1 NXT2 CNDP1 STAT6 MYG1 PRPS2 BTC GDNF RYK SUSD3 DLL4 POLR2J TRIB2 CAMK1D INSL6 SMTN CRIPT PDXK DGCR6 VBP1 IFIT3 TLR2 PLCG1 ARF1 PDIA6 GP5 AP2A2 NR1H4 RRBP1 IGFBP3 C9 DLX3 MPP7 MAT2B DNER EDC4 CD27 TES ABL2 ECEL1 ADPGK WIF1 TF BGN SPRN CCL25 S100A14 SPOP CYGB WNT3A COX5B ERBB4 PSMG3 SRXN1 MFGE8 ASCC1 HPSE PI15 MARK3 CNTN2 BCL2 RIPK2 CHST4 MFRP RAN SUMO2 CDC37 BPHL NELL1 TAPBP GGH AGGF1 CEBPA BID GRB7 VLDLR LGR5 SLIT1 EPHA7 STMN3 BPIFA1 IFNA1 ACADL ADAM7 SDF2 IRF9 SCG3 SUOX GLYAT FKBP2 DRGX ADRM1 CAPG SVEP1 APEX1 TNFRSF21 PMM1 GAA LOC102724197 EGFL6 XG SURF1 IRF6 MYNN BARD1 SMPD1 CD5 ECI2 FLRT2 CBL OPCML FYN GULP1 TMX3 POFUT3 TPST1 IMPA1 GOLM1 CCT8 MSMP DLK1 AIFM1 NT5M FGFR4 MID2 ST8SIA6 VAMP3 BLVRB LRFN2 DKK3 CXCL13 RAD1 ATP5PO TTL WWP1 TPRKB MMP8 CFHR3 CLINT1 CCL1 SRP19 EIF1B DCXR SOST IL32 KAT2B CHAD IDUA ROR1 FCN2 TNS2 CTRB2 PXDNL FGF22 OSCAR MFN1 FCER2 STMN4 TBPL1 PSMD5 CASQ1 RBM22 ACTN1 DCTN6 GOT1 NXF1 PTGFRN TMUB2 RBM3 USH1C OAS1 FANK1 STX1B PXYLP1 LBP BHMT2 TPSG1 ITPKC GMFB CCL23 KDSR B3GALT4 PPIC GAS7 HNF4A FKBP6 DOK1 BMX PMS2 RDH16 IL2 LAT CPXM1 AGAP2 ACP5 RFFL GDF7 IL26 PPME1 GEM TACO1 MYRF COXFA4L3 GRID1 CUL4B WNK3 CSDC2 WNT5A LY75 RHOG PDCL2 CLIC1 CMBL PCDH9 HSCB PNPO RAC2 RRAGC PSME1 NLGN3 PDE4D ASB9 KLHL7 SUN3 HEBP1 CRKL LIF CD2 CNOT9 XRCC1 EQTN DHFR PTGR3 RHOB IAPP PRND CNPY4 FKBP3 CILP2 GMPR2 CDON PPIL1 EDDM3A ZPLD1 COPS7B VAPB ETNK1 CLK2 IVD MFAP2 PPP1R2 DBNL TPMT RAB26 MSRB2 LRIT3 GRN PSG6 TWSG1 AP4M1 EDIL3 HBD NAGK WWC1 SGTA PTPRU EPHA5 GATD3 MMEL1 NELL2 VAV3 SPG21 BST1 SOD1 TRAPPC4 CSMD1 CUZD1 LRTM1 TSN SECTM1 SPINT2 A1CF PTN EFEMP1 ITIH5 BMP15 PTS SLC12A7 PAK3 S100A3 PSME2 LIMA1 ROBO1 DMBT1 TNFRSF11B SNX3 PBK RGS5 PCDH8 BCL6 GPN1 PSD2 PGP PLCG2 OLFM3 ARL5B RBM24 RRAS SMC3 SPIN1 PKDCC RFESD S100A16 PYDC1 CBX3 RAC3 DOK2 CD48 NMB PMVK HIPK3 LGI3 DENR TBCA PIM1 MAPK14 EFS GMDS CLCA2 FCGR1A MMAB ICAM4 SCO2 LRP1B HSPA13 C1QTNF5 DCP1A RTF1 PFDN1 MAZ NRSN1 DOC2B EGLN1 RNF43 P4HA2 GOSR1 POLH ASF1A ZNF23 HRG CDC42BPB DRG1 SV2A SIRPG GFER CSF3R ATL1 PHGDH LEMD1 CD3E BLMH GPNMB CAPSL ISL1 EDDM3B CHFR ENPP5 ZPBP TNFSF13B ITSN1 RLBP1 MMP16 MGP HEPACAM GP1BA VAPA ASPA EDAR ENAH LCK CTLA4 ULK3 SCARF2 AIP ITCH TNFRSF18 KCNIP3 NMS HK1 SBSN FRS2 GCSH CENPW CEBPB ADGRG1 TBP UTS2B RBM19 LCTL LAIR1 CREG1 LDLR MUCL1 SLPI CAMK1 PPID INSR PTPRD CD177 PDE3A VWC2 STMN2 CD46 NRG4 CDHR3 FGF9 LRFN5 S100A4 GSTT1 PHEX HAGH VPS25 SATB1 NMI ARMC5 NCK2 CDHR1 BCAP29 PSG8 MRPL58 SFRP2 RBM23 FAIM SMNDC1 ADGRF1 ISLR2 PECR DOCK9 NCF1 GATM SAR1A WFDC2 TBX22 DAO IL36G PIR CD320 MAGI2 PSD RBL1 DCUN1D5 NR5A2 TLR4 CRADD IL22 FAAH2 AFP PSG9 MATK MCCD1 DCK PTK2 PPT1 CD248 ETV5 RGS8 CD300LB SFXN5 ADM2 SIAE HNF1A BTLA FSTL4 SUSD1 CARD9 TREX2 CAMK2B EEF1D CETN2 CSK DSCAM ANK2 SELENOH PTPN2 PLOD3 EHBP1 CEMIP2 RELB TNMD GALK1 PIN4 BRPF1 STUB1 SFTA2 ACBD7 CNOT1 TIGAR SPARC NAA10 ITM2A LEAP2 TRIL VRK1 SHC2 SSU72 DEFA5 FABP1 TFF3 UNC5B ING4 GOLM2 STX10 IRF4 PGM2 CLIC4 PCNP WNT7A ANXA9 FCRL3 ADH6 SERPINB4 CELA3B RAMP1 CCNB2 IGF1 IER3 HGF CSF2RA RNF8 MYCT1 DAG1 LRRC4C NODAL MYOM3 RAB2A STAT1 ARL5A CD44 AGO3 DERL1 VWC2L DUS4L NCKAP1 MMP19 QKI PYGL NFASC LYPD1 DCUN1D1 PIN1 BRAT1 TYK2 IFNLR1 PRKCA SEMA3A CUL9 LRRK2 RERG SMOC2 ENDOU TPPP2 SHC1 CTRL PLA1A TTC17 PA2G4 PDE4A GAS1 UST PDGFRA DTD2 LRRN1 PYY SNPH ING1 NPTN C2 FGL2 CNTF SIGIRR S100A5 JAG2 GAN CD37 PRRG4 GCH1 OVCA2 IGFBP7 ATXN3 WFDC6 CD244 SERF1A G0S2 NPTX1 COX6C DEAF1 DUS2 CHL1 DLG3 DTX3L RND3 SETD2 HYAL1 CD1A CBX5 WFDC5 NXPH3 SUFU RGMB CCL28 HSF1 VOPP1 NATD1 HHIP CCL7 MMGT1 ACAT1 KLC1 TNFRSF13B MAP2K1 IRAG2 RBBP6 HDGF BDNF LAMA4 SNAI2 SUMO3 SMOC1 PTK6 ZWINT TIMD4 PCBP1 TOX3 MATN3 HMGB3 ISCU HDHD2 VASN RAC1 CABP7 NDRG3 UFD1 SKP1 OBP2B CETN3 FCRL1 OMP VPS29 PAIP1 MMP7 CHST1 LYG1 SLIT3 ATG3 CENPV RAB1B OCRL RHOC SRSF7 ADH1B HAVCR1 COCH CKAP2 ESRP1 SNX17 PKN1 FOXO3 FCMR NECTIN4 ATAD1 JPH1 DPY30 CD63 FCRL5 ANGPTL8 UNC5C DCUN1D2 ASH2L CDSN PTGS2 KISS1 SPTAN1 LCMT1 HBZ PABPC3 DAPK1 LMOD1 DLD TEAD4 STX3 HMGA1 FBXO3 NGRN NAAA ABL1 DUS3L ARF6 RMI1 ERCC4 IL6R AGTPBP1 CISD2 AGR3 SMYD2 TSSC4 LRP12 MAP3K3 TSSK2 GLP1R PDIA5 MXRA7 MYOM2 ERAP2 PURA GPR26 C1QBP RELL1 GSTK1 BRDT RIC3 DDX6 MYZAP MXI1 EFNB2 NCAM1 BCL2L11 SMAD1 TIGIT BAG4 GDF5 EPDR1 OXSM TBL2 TLR1 MCL1 PLA2R1 GRIA4 MOCS3 PRDX4 PSG4 MTMR6 TMCC3 AGER ARSK NAT14 OMD ATG4B CRNN METTL1 RNPC3 EPHA4 SIRT5 CNTN1 KLRC1 TRH PAX4 PDCD1LG2 GKN2 FGF20 MMP3 ATP4B PDPK1 PYCR2 VEGFD DNAI1 EFHD1 ART4 C6 SUMF2 CDKN2B SOX2 CCL17 NMT1 CHEK1 TPSB2 LRFN1 NPR2 CELA1 SMAD3 EDA2R AIF1 PRG3 CLIC5 USO1 CILP SPINT1 LRPAP1 NLGN1 GRB14 NPL GRAP CSRP2 NAB2 CALY MECP2 DDIT4 MUC16 ST3GAL5 PLD5 HNRNPD NHEJ1 RAB5B OSTM1 DNPH1 G3BP2 FOXJ2 PPM1D JPH4 SYK IGFBP4 STAU1 BCAM JPH3 FGF3 KIFBP JAM2 SYT8 STOM EHF HLA-G SLC30A3 LY86 DLL3 KCNF1 HCN1 NRG2 ITPKA TANK FIBP MAPK1 LZIC PNOC ASPG NLGN2 JTB PTPRJ GLIPR2 UPP1 FSTL3 CARTPT TYRO3 FOXC2 HEY1 ELAVL1 CRHBP LSAMP SHC4 LAIR2 GTF2I SMAD4 RMDN3 FSTL5 OSTF1 DAPP1 ASAH2 IFNA6 SYT2 PEX5 CDC42BPA ALCAM TERF1 UBTD2 RRAS2 PPIE RORB SLAMF8 DYNLL1 SPINK1 ZFP91 TARBP2 OLR1 ADH5 XRCC4 RHPN2 DIDO1 TLL1 CHMP3 THTPA NIP7 CANT1 DCUN1D3 PATE1 NBR1 CYTIP IL11 RAB6B IGFALS CUL3 CRCP FABP2 FGFR3 FATE1 RFNG CSF1 MMP13 CKAP4 PATE4 NUDT16L1 PSG7 GLRX3 NUDC DPP10 UBE2M ADPRH FCRLB SYT5 SRA1 ETHE1 WWOX MZF1 NEURL1 SELENOS FIG4 LGMN SIT1 IFIT2 LARGE1 ARL4D ZNF10 DGKB EEA1 ATG7 BOLA1 COMP PSAP SGTB ECH1 RUFY1 FTMT PDE1A IL36B PSG11 SULT1B1 RAB5C TCTN2 ACE SAA2 AP1S2 TRABD TLR3 HTRA1 FGF4 ACTN2 TXNIP IRF1 MUSK CHP1 PUF60 NMT2 ARF5 YBX1 SCAND1 OTC KMT2C G3BP1 MSH2 STK17B ELF5 COG8 ASTL BAG2 SIRT2 FUT5 IDI1 SAT2 VAMP1 ELL2 FOLH1 FOLR1 MGAT2 ZPBP2 BAD MMP2 ST6GAL1 BMPER CLIC2 FMOD CTCF LDHC PHF3 DHRS9 HAO1 INSL3 RNF34 ARL6 PLS3 SERPINF1 TBK1 SLTM STC2 HHLA2 SPON2 SENP7 OLFM2 GPX5 PSME3 WBP2 MRAP IQCF3 CFTR GRHPR HERC5 BDP1 MYOC OSMR CDKN3 HINT2 HERC4 MICU2 CBLN1 S100A13 MRAP2 CCL15 FOXL2 PSG1 ADGRB3 HSD17B10 ADH4 RRM1 ASPH ADAM12 AZGP1 DNM2 HK2 PARVA PLD3 HMOX1 RGMA CISD1 CD8B GPHA2 HNRNPF EPHB1 PCSK1 VPS4B ACE2 NUDT9 MUL1 IFNA7 ARL6IP5 RUNX3 TIMELESS PLVAP CXCL5 NMU CSDE1 RET GFRA1 BAG3 TSLP NPTX2 ENPP7 LDHA TMEM106B STAT3 SVIP ERN1 HGS PDRG1 NANOG GNAI1 VAT1 COQ8B CRIP2 TENM3 GPI MAX BATF3 POMGNT2 GDF2 DKK1 CLCA4 HK3 GSTM4 NUTF2 PPIB CXCL17 SEZ6L NPDC1 HINT1 MTPAP CRK COMMD7 KYNU CHRD PDE7A RARRES2 RAB21 ADH1A DDIT3 PAWR FCAMR RCN3 GCKR LCAT CCL19 MMP14 RELL2 WBP1L PNKP OSTN STX2 IGFBP5 NDRG1 GREM2 CCPG1 PEA15 CCT5 UBL4A FEV ERBB2 IMPA2 CTRC NPPA HABP4 SRP14 HRK OTUB2 TRA2B OBP2A VWA2 SYT11 FGF17 LY9 CHST5 ADGRE2 IGFBP6 ENPP6 EBI3 ALDOB AGAP3 ROS1 REG3G SULF2 RGS18 A2ML1 IRF2 RAB17 IRAG1 PEF1 NIT2 SEC13 NAMPT KLRC3 DHX9 LRTM2 SYT9 LYG2 TNNT3 MTAP SERPINE1 ASAP2 HNRNPM TBX5 LRIG3 SHBG BCCIP LAD1 TIMP4 SAXO6 TCEA2 WSCD2 MMP17 ARSB IL17D PTP4A3 GGPS1 BOC IL17C VSIR DCAF5 BCAT2 NLRP4 UCMA ELL PLK1 BPTF CELA2A HIBCH EPHA3 IDH3G PCSK9 KIF3A UBE3A VSIG2 ZHX1 CALCB CUBN GDF10 DHX58 MFAP4 SPART TGM4 MXRA8 RAG1 PAK6 TENM2 PRDM4 ENPP2 DLK2 LGALS13 CD9 CSRP3 NDRG4 TINF2 CCN6 SFRP4 PFDN2 IL17F RTP4 NCF2 HMGA2 MANF SOS1 PNMT RNF13 TMOD3 ISM1 FANCF SPTLC2 GCNT1 RAB3B ZP4 C14orf180 MAGOHB SYT4 PVRIG OIT3 ERCC1 BRAF GNPNAT1 TFPI DCLK3 GSTA4 PDCD5 HOGA1 WFDC8 TMOD2 LYVE1 CTSE ERO1B NENF FANCL GP6 PIGR JAG1 ECM1 RXFP1 PQBP1 EIF4H NAGS SATB2 BDH2 ATL2 SFRP1 TNFSF18 ASIP BATF EVL PDE5A CSNK1G2 SBDS KLRC4 SPHK2 SNX5 FER NEO1 AMPD2 NCALD ARL3 PDGFD TLR5 INSL5 ENTPD1 CCM2 PIANP GLRX2 CSAG1 FUT2 EGF MCF2L MTCP1 CFHR4 C1QL2 CGB2 EIF5AL1 EPHB3 MTMR1 CXCL10 NUCB1 IL36R KYAT3 ACYP2 CNMD WASF3 DDAH1 FAM107A BUB1 CPVL ROBO2 DLG2 CRP GLRX5 GSTT2 LILRB1 SAP30 HEMK2 JAM3 PRDM1 WFDC3 CDY1 IL17B DLX4 CD109 TEX29 CSF2RB MCEE FURIN IL3 ATF6B ACBD6 PIAS4 PTGR1 ESAM PKP2 CD226 MCM6 GGA1 GMPR NOP16 VAMP2 S100A6 CNN2 MDGA1 FGF6 KLRB1 GPC4 IGSF3 PDZD7 DUT C1QL1 LRCH4 FSHB ERAP1 VPS4A CCN2 FAM3D IGBP1 MICA PTH2 MPDZ IL18 NPLOC4 MCTS1 RSPO3 NEFL NTNG1 ALK ALDH5A1 BLOC1S5 UNC5A UFC1 NET1 APLN NEFH GPC5 UBE2S NTMT1 NRIP3 LIPK DLG4 VASP DDX23 DVL2 EMID1 HTRA2 ATOX1 SPOCK3 LAT2 EWSR1 MBL2 H1-10 TGIF2 GCDH NR1H2 SOD3 CSMD2 BACH2 S100Z KCTD5 COX5A ASGR1 ACADS USB1 PCSK7 CD1D WNT11 LOXL3 NSF TNFAIP3 EMC8 TGFB1 DAPK2 MTHFSD TCEAL1 SUGT1 BACH1 SUDS3 PRR16
